Paper: PMC3766266 (part 10 of 105)
Gene lists read by software from the paper's tables and supplementary files (Rummagene). Names were converted to human gene symbols, whatever the organism studied; row order is not kept.

Column: 1476-4598-12-70-S2.xlsx-Wang_34_down-Gene_ID
Genes (937): AATF, ABCB7, ABCF1, ACP1, ACTL6A, ACTL6B, ACVR2B, ADGRA3, ADGRL1, ADGRL3, ADNP, ADNP2, ADSL, AFAP1, AHCY, AHSA1, AIMP1, AIMP2, AKAP1, AKR1B1, ALDH7A1, ALK, ALMS1, ANAPC5, ANKLE2, ANP32A, ANP32B, APC2, APEX1, ARHGAP35, ARMC6, ASCL1, ASPHD1, ATAD2B, ATIC, ATP5MC1, ATP5MJ, ATP5PF, ATP5PO, AURKA, AURKB, AUTS2, BAG5, BANF1, BAZ1A, BAZ1B, BCL11A, BCL7A, BCL9, BCLAF1, BGLAP, BID, BIRC5, BLM, BLMH, BMP7, BOP1, BPTF, BRAP, BRCA1, BRCA2, BRD1, BRD3, BRD3OS, BRD8, BTBD2, BTF3, BUB1, BUB1B, BYSL, C17orf75, C1QBP, CAD, CAMKK2, CAMLG, CAND1, CAND2, CAPRIN1, CASK, CBX1, CBX5, CCNA2, CCNB1, CCNB2, CCND1, CCNE1, CCNE2, CCNF, CCNG2, CCNI, CCT2, CCT3, CCT4, CCT5, CCT6A, CCT7, CCT8, CD24, CDC20, CDC23, CDC25A, CDC25B, CDC25C, CDC45, CDC6, CDC7, CDK19, CDK2AP1, CDK4, CDK6, CDKN3, CDT1, CEBPZ, CELF1, CENPA, CENPE, CENPF, CETN3, CHAF1A, CHD1, CHD4, CHEK2, CHERP, CHGA, CHTOP, CILK1, CIT, CIZ1, CKAP5, CKB, CKS1B, CKS2, CLK2, CLP1, CNBP, CNOT1, CNOT2, CNOT9, COIL, COPS3, COX11, COX5A, COX7A2L, CPSF4, CRMP1, CS, CSE1L, CSRP2, CSTF3, CTCF, CTPS1, CUX2, CXADR, DAXX, DBN1, DCAF7, DDB2, DDX10, DDX11, DDX19B, DDX23, DDX39A, DDX49, DEK, DHFR, DHPS, DHX15, DHX30, DHX38, DHX57, DHX9, DICER1, DKC1, DLG3, DLGAP5, DNAJA2, DNAJB5, DNAJC7, DNAJC9, DNMT1, DUT, E2F3, EBP, EDRF1, EEF1A2, EEF1B2, EEF1G, EEF2, EHMT2, EIF1, EIF1AX, EIF1B, EIF2S1, EIF2S3, EIF3B, EIF3D, EIF3E, EIF3F, EIF3G, EIF3H, EIF3K, EIF3M, EIF4A3, EIF4B, EIF4G1, EIF5, ELF2, ELP1, EP400, ERH, ESPL1, EWSR1, EXO1, EXOSC2, EXOSC7, EXOSC8, EZH2, FADS1, FAM171A1, FAM193A, FAM32A, FANCA, FANCC, FANCG, FANCI, FARSA, FASN, FAU, FBL, FEN1, FEV, FKBP4, FLAD1, FOXK2, FOXM1, FOXN3, FRG1, FSCN1, FTSJ1, FUBP1, FUBP3, FUS, FUT9, G3BP1, GABRA5, GABRB3, GATA2, GATA3, GCN1, GEMIN4, GFRA2, GGCT, GINS1, GLB1L2, GLDC, GMPS, GNE, GOT2, GPX7, GRAMD4, GREB1, GRIK5, GRM8, GSE1, GTF2F1, GTF3C2, GTSE1, GYG2, H1-0, H1-10, H2AX, H2AZ1, H2AZ2, H2BC13, H2BC14, H2BC15, H2BC5, H3C11, H4C13, H4C3, HADH, HADHA, HCFC1, HDAC2, HDGF, HIC2, HINT1, HIRA, HIRIP3, HLTF, HMGA1, HMGB2, HMGB3, HMGN1, HMGXB4, HMMR, HNRNPA0, HNRNPA1, HNRNPA2B1, HNRNPA3, HNRNPAB, HNRNPC, HNRNPD, HNRNPDL, HNRNPH3, HNRNPM, HNRNPR, HNRNPU, HNRNPUL1, HOXD3, HOXD4, HOXD8, HOXD9, HSD17B10, HSF2, HSPBP1, HSPD1, HSPE1, HTATSF1, IARS1, ICA1, IDH2, IGBP1, IGF2BP3, IK, ILF2, ILF3, IMPDH2, INTS1, IPO5, IPO7, IQCB1, ISL1, IVNS1ABP, JADE3, JARID2, JRK, KARS1, KATNB1, KDELR2, KDM1A, KDM3B, KDM5B, KEAP1, KHDC4, KHDRBS1, KHSRP, KIF11, KIF14, KIF22, KIF23, KIF2C, KIFC1, KLHL23, KNTC1, KRT10, LAPTM4B, LARP7, LARS2, LAS1L, LBR, LDHB, LEPROTL1, LIG1, LIG3, LMNB1, LMNB2, LRPPRC, LRRN3, LRRTM2, LSM12, LSM14A, LSM2, LSM3, LSM4, LSM5, LSM6, LSM7, LYPLA1, LYRM1, LYSET, MACROH2A1, MAD2L1, MAPKAPK5, MAPRE1, MARCKSL1, MARK3, MAZ, MCM2, MCM3, MCM4, MCM5, MCM6, MCM7, MDC1, MDK, MED1, MED12, MEIS1, MEN1, METAP1, METAP2, METTL13, METTL18, MGA, MIEF1, MKI67, MLLT3, MPDU1, MPHOSPH9, MPST, MRPL12, MRPL23, MRPL3, MRPL33, MRPL58, MRPL9, MRPS27, MSH2, MSH6, MTA1, MTF2, MTHFD1, MTHFD2, MTMR4, MTREX, MYBL2, MYCN, MYL6B, MZF1, NAA10, NACA, NAE1, NAP1L1, NAP1L4, NASP, NCAN, NCAPD2, NCAPD3, NCAPH, NCBP1, NCBP2, NCOA6, NDC80, NDUFB7, NDUFS6, NDUFS8, NDUFV1, NELFA, NELFE, NELL2, NEMP1, NFX1, NFYA, NFYB, NGDN, NHP2, NIPBL, NIPSNAP1, NME2, NME4, NMU, NNT, NOAZFP, NOL4, NOLC1, NONO, NOP56, NPM1, NPM3, NREP, NSA2, NSD2, NTHL1, NUCLEOLIN, NUDT1, NUDT21, NUP133, NUP153, NUP155, NUP160, NUP188, NUP205, NUP210, NUP42, NUP50, NUP62, NUP88, NUP93, NVL, ODC1, OIP5, ORC2, ORC5, OXSR1, PA2G4, PABPC1, PABPN1, PACS2, PAF1, PAFAH1B3, PAICS, PAIP1, PAN2, PAPOLA, PARP1, PARP2, PASK, PATZ1, PCBP2, PCBP4, PCLAF, PCNA, PDCL, PDE3B, PDS5A, PES1, PFAS, PHB1, PHB2, PHF2, PHF21A, PHF8, PHOX2B, PIGA, PLAGL2, PLK1, PLK4, PNN, POGZ, POLA1, POLA2, POLB, POLD1, POLD2, POLDIP3, POLE, POLE2, POLE3, POLG2, POLR2B, POLR2D, POLR2F, POLR2H, POLR2I, POLR3D, POM121, POP1, POP7, POU3F2, PPAT, PPID, PPIH, PPM1D, PPM1G, PPP1CC, PPP2R2A, PPP2R5E, PQBP1, PRCC, PRDX2, PRDX4, PRDX6, PRIM1, PRIM2, PRKAB1, PRKCI, PRKDC, PRKRA, PRKX, PRMT1, PRPF3, PRPF31, PRPF4, PRPF40A, PRPF6, PRPF8, PRPSAP2, PRR3, PRRC2B, PRRC2C, PSIP1, PSMA2, PSMB5, PSMB7, PSMC3IP, PSMC4, PSMC5, PSMD3, PSMG1, PSPH, PTBP1, PTMA, PTOV1, PTTG1, PWP1, PYCR1, QPRT, RAB33A, RACK1, RAD1, RAD21, RAD51C, RAD54L, RAD9A, RAE1, RAF1, RAN, RANBP1, RBBP4, RBBP5, RBBP8, RBM10, RBM14, RBM15B, RBM34, RBM39, RBM4, RBM42, RBM8A, RBMX, RBPJ, RECQL4, RFC2, RFC3, RFC4, RFC5, RHOBTB3, RIF1, RMND5A, RNASEH2A, RNASEH2B, RNF144A, RNPS1, RO60, RPA1, RPIA, RPL10A, RPL12, RPL13, RPL13A, RPL14, RPL15, RPL17, RPL18, RPL19, RPL23, RPL24, RPL27, RPL27A, RPL28, RPL3, RPL30, RPL32, RPL35, RPL37, RPL37A, RPL38, RPL39L, RPL4, RPL8, RPL9, RPLP0, RPLP1, RPLP2, RPP30, RPS10, RPS11, RPS13, RPS15, RPS15A, RPS16, RPS19, RPS2, RPS21, RPS24, RPS3A, RPS5, RPS6, RPS7, RPS9, RRM1, RRM2, RRP1B, RRP9, RSL1D1, RSRC2, RTCB, RTF1, RUVBL1, RUVBL2, SAC3D1, SAFB, SAMM50, SAP30, SART1, SART3, SCAP, SCML2, SCRIB, SDC1, SDR39U1, SENP3, SEPHS1, SET, SETBP1, SETD2, SETDB1, SF1, SF3B2, SF3B3, SGTA, SH2B2, SH3GL3, SHMT2, SIAH1, SIAH2, SIVA1, SLBP, SLC16A1, SLC1A2, SLC25A3, SLC25A5, SLC27A2, SLC30A9, SLC4A7, SLC5A6, SMAD4, SMAD5, SMARCA4, SMARCA5, SMARCB1, SMARCC1, SMARCE1, SMC1A, SMC3, SMC4, SMCHD1, SMG7, SMNDC1, SMURF2, SNAPC1, SNRNP200, SNRPA, SNRPA1, SNRPB, SNRPB2, SNRPC, SNRPD2, SNRPD3, SNRPE, SNRPF, SNRPG, SNW1, SOCS2, SORD, SOX11, SP2, SPAG5, SPAST, SPC25, SRPK1, SRSF1, SRSF2, SRSF3, SRSF6, SRSF7, SRSF9, SS18L1, SSBP1, SSR2, SSR4, SSRP1, STAG1, STARD7, STAU1, STAU2, STIL, STOML2, SUGP1, SUGP2, SUMO2, SUPV3L1, SYNCRIP, TAF11, TAF4, TAF5, TAF7, TARBP2, TATDN2, TBC1D30, TBCC, TBCE, TBL3, TBP, TBX2, TCERG1, TCF12, TCF20, TCF3, TCP1, TDG, TENT4A, TFAM, TFAP4, TFDP1, THAP12, THOC1, THOP1, TIMELESS, TIPRL, TK1, TKT, TLK2, TM4SF4, TMEFF1, TMEM131L, TMEM97, TMPO, TNFRSF10B, TNPO1, TOMM20, TOMM40, TOMM70, TOP2A, TOP2B, TOPBP1, TOX3, TP53, TPX2, TRA2B, TRAIP, TRAP1, TRIM13, TRIM28, TRIP13, TRO, TROAP, TRRAP, TSPAN5, TSR1, TSTD2, TTC28, TTC3, TTF1, TTI1, TTK, TTLL12, TUFM, TUG1, TWIST1, TXNL1, TYMS, U2AF1, U2SURP, UBA2, UBAP2L, UBE2C, UBE2E1, UBE2I, UBE2S, UBTF, UBXN1, UBXN7, UCK2, UCKL1, UGT8, UMPS, UNG, UQCRFS1, URB2, URI1, USP1, USP10, USP7, UTP18, UTP25, VARS1, VBP1, VDAC2, VEZF1, VPS72, VRK1, WASF1, WDR18, WDR43, WEE1, XPO1, XRCC5, YJU2, YLPM1, ZBED4, ZBTB14, ZBTB39, ZBTB5, ZC3H14, ZC3H4, ZCCHC14, ZFHX3, ZFP37, ZKSCAN4, ZKSCAN7, ZMIZ1, ZMYM3, ZNF117, ZNF124, ZNF135, ZNF136, ZNF146, ZNF195, ZNF205, ZNF22, ZNF239, ZNF24, ZNF248, ZNF250, ZNF253, ZNF254, ZNF263, ZNF273, ZNF292, ZNF3, ZNF32, ZNF384, ZNF428, ZNF43, ZNF473, ZNF529, ZNF629, ZNF652, ZNF8, ZNF821, ZNF84, ZNF85, ZNHIT3, ZSCAN9, ZWINT

Column: 1476-4598-12-70-S2.xlsx-Versteeg_NB-GN_up-Gene_ID
Genes (918): A2M, AASS, ABCA1, ABCA6, ABCA8, ABCA9, ABCG2, ABTB1, ACOT9, ACP6, ACSS1, ACSS3, ACVR1, ADAM23, ADAM28, ADAMTS8, ADAMTS9, ADAMTSL3, ADAP2, ADCY3, ADGRD1, ADGRG6, ADH1C, ADIRF, ADPRH, AFAP1L2, AGTRAP, AHNAK, AHNAK2, AHR, AK5, AKTIP, ALDH1A1, ALDH1A3, ALDH3B1, ALOX5AP, ALPK1, ANGEL1, ANGPTL7, ANKRD35, ANXA1, ANXA11, ANXA2, ANXA3, ANXA5, ANXA7, AP1S2, APLP2, APOD, APOL1, APOL6, AQP1, AQP7, ARHGAP12, ARHGAP15, ARHGAP18, ARHGAP20, ARHGAP24, ARHGAP31, ARHGAP42, ARHGAP5, ARHGAP6, ARHGEF10, ARHGEF26, ARHGEF6, ARPC1B, ART3, ASPA, ASPH, ATL3, ATOH8, ATP10B, ATP1A2, ATP1B2, ATP6AP2, ATP8B4, AVPI1, AXL, B3GNT9, BACE2, BAG3, BBS2, BCAR3, BCAS1, BCL2L2, BCL3, BDKRB2, BEST1, BHLHE40, BHLHE41, BLNK, BMP2K, BMP8B, BOC, BTC, BTN3A3, C16orf89, C1orf198, C2CD2, C3AR1, CAB39L, CACNA2D4, CADM4, CALHM5, CAP1, CAPN3, CAPN5, CAPN6, CAPNS1, CARD6, CASP1, CASP10, CASP4, CASP7, CAST, CAVIN1, CAVIN3, CBR1, CBR3, CBX7, CCDC170, CCDC28A, CCDC9B, CCL2, CCM2L, CCND2, CCPG1, CD14, CD302, CD33, CD58, CD59, CD63, CD74, CD82, CD86, CD99L2, CDC42EP1, CDC42EP5, CDH19, CDK18, CDKL1, CEBPD, CFI, CH25H, CHCHD7, CHL1, CHMP4A, CHST3, CIITA, CLDN11, CLDND1, CLEC1A, CLEC2B, CLN5, CLN8, CLU, CMTM5, CMYA5, CNIH3, CNKSR3, CNTN4, COBL, COL14A1, COL28A1, COL5A3, COL9A3, COMT, CPA3, CPED1, CPQ, CPXM2, CREB3L2, CRISPLD2, CRLF1, CRTAP, CRYAB, CRYBG3, CRYL1, CSF1, CSF1R, CSF3R, CSRP1, CTDSPL, CTNNAL1, CTSC, CTSO, CX3CR1, CXCL16, CYBRD1, CYP1B1, CYP2U1, CYSTM1, CYTH4, CYTL1, DAAM2, DAB1, DAB2, DAG1, DCN, DDX60, DEFB124, DHH, DHRS3, DIO2, DISC1, DKK3, DLX1, DMD, DNAAF11, DNASE1L1, DNMBP, DOCK1, DOCK5, DOK1, DPY19L1, DPYD, DRAM1, DUSP22, DUSP5, DYNLT3, EBF2, ECM1, ECRG4, EDNRB, EEIG1, EFEMP2, EFHC2, EGFR, EGR2, EGR3, EHBP1, EHD4, ELOVL1, ELOVL7, EMC2, EMP1, EMP2, ENDOD1, ENTPD2, EPB41L2, EPDR1, EPS8, ERAP1, ERBB2, ERBB3, ERMP1, ESR1, EVA1C, EVC, EVI5, F13A1, F2RL2, F3, F8, FA2H, FABP7, FADS3, FAM107A, FAM114A1, FAM181B, FAM20A, FAS, FBXO2, FCER1A, FCGR2A, FCGR2B, FCGR2C, FCGRT, FGF1, FGF2, FGF7, FGL2, FLI1, FMO1, FMO2, FMO3, FMO4, FNDC3B, FOLR2, FOSL2, FOXD3, FOXP2, FOXS1, FRA10AC1, FREM2, FRMD6, FST, FSTL3, FTH1, FXYD1, FXYD3, FYCO1, FZD1, FZD7, GAB1, GAB3, GABRA2, GABRE, GAL3ST1, GALNT10, GALNT15, GALNT17, GAPT, GAREM1, GAS2L1, GAS7, GASK1B, GATM, GBP2, GBP3, GBP4, GFRA1, GGT5, GGTA1, GJB2, GLDN, GLI3, GLIPR1, GLT8D2, GLTP, GNG12, GNG7, GPM6B, GPR137B, GPR155, GPR17, GPR34, GPX3, GRAMD2B, GRIK3, GSN, GSTK1, HACD4, HAS2, HAVCR2, HBEGF, HEATR5A, HEPACAM, HEPH, HERC6, HEXB, HEXIM1, HEY1, HFE, HLA-DMA, HLA-DOA, HLA-DPA1, HLA-DPB1, HLA-DRB1, HMGA2, HMGN5, HOXB7, HSPA12A, HSPB2, HTATIP2, HYCC1, ID3, IFI16, IFI35, IFIT2, IFIT3, IFITM2, IFITM3, IFNAR1, IFNGR2, IGFBP4, IGFBP5, IGFBP6, IGSF11, IL13RA1, IL15, IL17RC, IL1RAPL1, INSC, IRAK4, IRF9, ISLR, ITGA2, ITGA6, ITGA7, ITGAM, ITGB4, ITGB8, ITIH5, ITM2B, ITPR1, ITPR3, ITPRID2, ITPRIPL2, ITSN1, JAM2, JDP2, KANK2, KANK4, KCNA2, KCND3, KCNE4, KCNK5, KCNMB4, KCTD11, KCTD12, KCTD9, KDSR, KIAA1217, KIAA1755, KIF16B, KIF1C, KIRREL1, KL, KLF6, KLHL21, L1TD1, L3HYPDH, LAIR1, LAMA2, LAMC1, LAMP2, LAT2, LATS2, LGALS1, LGALS3, LGI1, LGI4, LHFPL6, LHPP, LILRA2, LIMA1, LIMD1, LITAF, LMTK1, LPAR5, LPAR6, LPCAT2, LPL, LRMDA, LRP10, LRP4, LRRK1, LRRK2, LRRN4CL, LTBP4, LTBR, LTC4S, LYNX1, MAF, MAFF, MAFK, MAL, MALL, MAMDC2, MAML2, MAN1C1, MAN2A1, MAN2A2, MAN2B2, MAP3K6, MAP3K8, MAP4, MAPKAPK2, MATN2, MBD2, MBOAT1, MBP, MCAM, MDFIC, MEF2A, MEF2C, MEGF9, MET, METRN, MFSD12, MGLL, MIA, MICALL2, MILR1, MIPOL1, MLIP, MLKL, MMP28, MNDA, MOB3C, MOCS1, MOSPD2, MOXD1, MPZ, MPZL2, MR1, MRGPRF, MRO, MS4A14, MS4A6A, MS4A7, MSR1, MT1M, MT3, MTM1, MTMR10, MTMR11, MVP, MXRA8, MYO1E, MYO1F, MYOF, MYOT, NAAA, NAALADL1, NABP1, NACC2, NAGA, NAP1L2, NDP, NDRG1, NDRG2, NEFH, NEK6, NFIA, NGF, NGFR, NIBAN1, NIBAN2, NID1, NKAIN2, NLGN3, NOD1, NOD2, NOSTRIN, NOTCH1, NOTCH2, NPC2, NQO1, NR1H2, NR2F2, NR3C1, NR3C2, NR4A2, NRIP2, NRIP3, NRN1, NRXN1, NRXN3, NT5E, NTN4, NUDT16, OAF, OGFRL1, OLFML2A, OLFML2B, OLFML3, OMD, ORAI3, OSBPL1A, OSGIN2, OSMR, OSR2, P2RY12, P2RY13, P2RY14, PALD1, PALMD, PALS1, PAMR1, PARD3B, PARP14, PARP3, PCGF5, PCYT1A, PDE1C, PDE5A, PDE8A, PDGFA, PDGFC, PDGFRL, PDLIM4, PDPN, PDZD2, PEA15, PEAK1, PFKFB2, PGM5, PHF11, PHLDA1, PHLDA3, PHLDB2, PHYHD1, PI16, PKNOX2, PLA2G4A, PLA2R1, PLAAT3, PLAAT4, PLAT, PLD1, PLEKHA2, PLEKHA4, PLEKHA7, PLEKHB1, PLEKHO2, PLK2, PLLP, PLP1, PLPBP, PLPP1, PLPP3, PLSCR4, PLXDC2, PLXNB3, PLXND1, PMEPA1, PMP2, PNLIPRP2, POGLUT3, POLD4, POLR2F, POLR3G, PON2, PPM1M, PPP1R15A, PPP1R1C, PPP1R3D, PPT1, PPT2, PRDM16, PREX1, PRIMA1, PRKD1, PRNP, PROS1, PRR13, PRRG4, PRRT1, PRSS23, PTGS1, PTPN13, PTPRE, PTPRJ, PTPRZ1, PYGL, PYROXD2, QKI, RAB20, RAB31, RAB34, RAB38, RAB4B, RAB9A, RALB, RAP1A, RAP2B, RASGEF1A, RASGEF1C, RASL12, RASSF4, RASSF8, RCAN1, RDH10, REEP5, RELL1, RELN, RETSAT, REXO2, RFTN2, RGL1, RGS16, RHBDF1, RHBDF2, RHOC, RHOG, RHOJ, RHOQ, RIGI, RNASE1, RNASE4, RNASE6, RNF125, RNF13, RNF135, RNF144B, RNF180, RPGR, RRAS, RTKN, RTP4, RUNX2, RXRG, S100A10, S100A11, S100A6, S100B, S1PR3, SAMD12, SAMD5, SAMHD1, SASH1, SAV1, SBSPON, SCAMP2, SCARA5, SCIN, SCN1B, SCN7A, SCP2, SCUBE3, SDC4, SDCBP, SELENOM, SELENOP, SELENOW, SELP, SEMA3B, SEMA3C, SERTAD1, SGCE, SGMS1, SGMS2, SH3BGR, SH3D19, SH3KBP1, SH3PXD2A, SH3RF3, SHC4, SHFL, SHISA3, SIPA1, SIPA1L1, SIX5, SKAP2, SLC10A3, SLC15A3, SLC16A4, SLC17A5, SLC22A16, SLC22A23, SLC25A21, SLC25A43, SLC2A5, SLC30A1, SLC35F1, SLC44A1, SLC44A2, SLC44A3, SLC46A3, SLC66A3, SLC9A9, SLCO1C1, SLCO2B1, SLFN11, SLFN12, SLITRK2, SLK, SMIM43, SNAP23, SNCA, SNCG, SNED1, SNX21, SNX33, SORBS1, SOX10, SOX13, SOX17, SOX2, SOX8, SOX9, SP100, SPART, SPATA6, SPECC1, SPHK1, SPIDR, SPMIP5, SPRED1, SPRY1, SPRY2, SPRYD3, SPTBN1, SRGAP2, SRGAP2C, SRPX, SRPX2, SSPN, ST3GAL4, ST6GALNAC2, ST6GALNAC6, STAB1, STARD13, STAT6, STEAP4, STING1, STK3, STOM, STON1, STS, STX11, STX4, SUCLG2, SUMF1, SWAP70, SYNGR1, SYNPO, SYPL1, TAB2, TACC1, TANC1, TANGO2, TAPBPL, TAX1BP3, TBC1D10A, TBXA2R, TBXAS1, TC2N, TCEAL9, TCF7L1, TCIM, TEAD2, TENT5A, TEP1, TFAP2A, TFE3, TGFBI, TGFBR2, TGFBR3, TGOLN2, THBD, TIMP3, TK2, TLR1, TLR2, TLR3, TLR4, TLR5, TLR7, TM6SF1, TMBIM1, TMCO4, TMEM109, TMEM132B, TMEM139, TMEM140, TMEM144, TMEM158, TMEM200B, TMEM219, TMEM245, TMEM273, TMEM47, TMEM50B, TMEM54, TMEM71, TMOD2, TNFAIP6, TNFRSF11A, TNFRSF12A, TNFRSF1A, TNFSF12, TNFSF13, TNS2, TNS3, TNXB, TOR1AIP1, TPCN1, TPD52L1, TPK1, TPRG1L, TRADD, TRAF1, TRAM2, TREM2, TRIM21, TRIM38, TRIM5, TRIM56, TRIM58, TRIM6, TRIM8, TRIP10, TRIP6, TRPM4, TSLP, TSPAN15, TTYH1, TTYH2, TWIST2, UBA7, UEVLD, UGT8, UNC93B1, USP53, USP54, UST, UTS2, UXS1, VAMP3, VAMP5, VGLL3, VIM, VIT, VSIR, VXN, WARS1, WFDC1, WIPF1, WIPI1, WLS, WWP1, WWTR1, YAP1, YBX3, ZBTB4, ZBTB47, ZCCHC24, ZFP36L1, ZFYVE21, ZFYVE28, ZMAT3, ZMPSTE24, ZNF106, ZNF846

Column: 1476-4598-12-70-S2.xlsx-Versteeg_NB-GNB_up-Gene_ID
Genes (921): ABCA9, ABCF3, ABCG2, ACHE, ACO1, ACOT13, ACOT8, ACP2, ACSL6, ACVR1, ACYP2, ADAM23, ADAM28, ADAMTSL3, ADAP2, ADCY3, ADCYAP1, ADIRF, ADPRH, ADRA2A, AFAP1L2, AHNAK, AHNAK2, AHR, AIFM2, AK5, AKAP12, AKTIP, ALDH1A3, ALDH5A1, ALDOC, ALKBH5, AMIGO1, AMPD3, ANGPTL7, ANKH, ANKRD27, ANKRD34A, ANKRD35, ANO10, ANXA1, ANXA3, ANXA5, ANXA6, ANXA7, APLP2, APMAP, APOD, APOL2, AQP11, ARFGEF2, ARHGAP12, ARHGAP20, ARHGAP24, ARHGAP42, ARHGDIG, ARID5A, ARL1, ARL6IP5, ARL8B, ARPP21, ASAH1, ASB1, ASL, ASPA, ASPNAT, ATF3, ATG7, ATOSB, ATP1A1, ATP1A2, ATP1B3, ATP2B4, ATP6AP2, ATP6V0E1, ATP6V1B2, ATP8B4, ATP9B, AVPI1, AXL, B3GALT4, B3GAT3, B4GALT6, B9D1, BABAM2, BAG3, BCAP31, BCAR3, BCL2L2, BCL7B, BEND6, BET1, BHLHE41, BLCAP, BLOC1S2, BORCS5, BORCS6, BSCL2, BTC, BTRC, C1orf216, C2CD2L, C3AR1, CAB39L, CACNA2D4, CADM3, CALCA, CALCB, CALCR, CALY, CAMK1G, CAMTA2, CANX, CAP1, CAP2, CAPN5, CAPN6, CAPNS1, CAST, CBLN4, CBR3, CBX7, CC2D1B, CCDC149, CCDC184, CCDC28A, CCDC92, CCDC9B, CCM2, CCNDBP1, CCPG1, CD14, CD58, CD59, CD63, CD74, CD82, CD99L2, CDADC1, CDC14B, CDH19, CDHR1, CDK18, CDS2, CEND1, CFAP263, CGA, CH25H, CHAC1, CHCHD7, CHIC1, CHL1, CHMP2B, CHMP4A, CHMP4B, CHPF, CHRM1, CHST3, CISD3, CLCN6, CLDN11, CLIP4, CLN8, CLTB, CLTC, CLU, CMPK1, CMPK2, CMTM5, CNIH3, CNTNAP1, COL28A1, COPRS, COPS7A, COQ10B, CORO2B, COX14, CPEB1, CPED1, CPNE6, CPQ, CREB3L2, CREM, CRH, CRLF1, CRTAC1, CRYAB, CRYL1, CRYZ, CSF1, CSF1R, CSPG5, CSRP1, CST2, CST4, CTTN, CX3CL1, CX3CR1, CXCL16, CYB5D2, CYB5R1, CYP2U1, CYP46A1, CYSTM1, CYTL1, DAAM2, DAG1, DAP, DEXI, DHCR7, DHRS3, DIRAS3, DISC1, DKK3, DLGAP1, DMTN, DMXL1, DNAAF11, DNAJA4, DNAJC13, DNAJC5, DNAJC6, DNASE1L1, DNMBP, DOCK1, DOCK5, DOK1, DOK6, DRAM1, DUSP22, DUSP5, DYNC1I1, DYNLT3, ECE2, ECM1, ECRG4, EDEM1, EDEM2, EFR3A, EHD3, EIF2AK3, ELAPOR1, ELL2, ELOVL7, EMC2, EMC7, EML2, EMP2, ENDOD1, ENTPD6, EPB41L2, EPDR1, EPHX4, ERAP1, ERLEC1, ERMP1, EVI5, F2RL2, F8, FABP3, FADS3, FAM107A, FAM114A1, FAM131C, FAM174A, FAM91A1, FBXO2, FBXO31, FBXO44, FCGR2A, FCGR2C, FCHSD1, FCSK, FDX2, FEZ1, FGF1, FGF2, FHIT, FICD, FKBP2, FLYWCH1, FMO2, FMO3, FOLR2, FOSL2, FOXD3, FRA10AC1, FRMPD1, FSTL3, FTH1, FUCA2, FXR2, GABARAPL1, GABBR1, GABRQ, GALNT14, GALNT15, GALNT17, GAREM1, GAS2L1, GAS7, GBE1, GBP2, GBP4, GCC2, GCLM, GDA, GFOD1, GGT5, GHITM, GLB1, GLDN, GLI3, GLRX2, GNPTG, GORASP1, GOT1, GPC5, GPN2, GPR17, GPR34, GPX3, GRM7, GSTK1, GSTM3, GSTM4, GYG1, GZMB, HABP4, HACD4, HAP1, HARS1, HAS2, HBEGF, HEPH, HERC3, HEXB, HEXIM1, HEY1, HGF, HIGD1A, HLA-DMA, HLA-DOA, HMOX2, HPCAL1, HS3ST2, HSD3B7, HSPA12A, HSPB7, HSPB8, HTATIP2, IDH3A, IDS, IER3, IFFO1, IGFBP5, IGFBP6, IGFN1, IGSF1, IGSF11, IL13RA1, IL13RA2, IL17D, INSC, INSIG1, INSYN1, IRAK2, ISCU, ITFG1, ITGA3, ITGA6, ITGA7, ITGAM, ITGB4, ITIH5, ITK, ITM2B, ITPR1, ITPR3, ITPRID2, JADE2, KANK4, KCNA2, KCNC4, KCND3, KCNK12, KCNK5, KCTD11, KCTD9, KDSR, KIAA0319, KIAA0513, KIAA1755, KIF16B, KIF1C, KIFBP, KLC2, KLF5, KLHL21, KRT9, LACC1, LAIR1, LAMA2, LAMP2, LAMTOR1, LARP6, LAYN, LGALS1, LGALS3BP, LGI1, LGI3, LGI4, LHFPL6, LHPP, LIMK1, LIN7B, LMBRD1, LMLN, LMTK1, LPAR5, LPL, LRP11, LRP1B, LRPAP1, LRRC73, LTC4S, LY86, LYNX1, LYSMD2, MAFG, MAFK, MAMDC2, MAMLD1, MAN1C1, MAN2A2, MAN2B2, MANBAL, MAP1A, MAP1LC3A, MAP1LC3B, MAP2K1, MAP4, MAPK3, MAPK9, MARCHF2, MAST3, MAT2B, MATN2, MBOAT1, MBOAT7, MBP, MCAM, MCHR1, ME1, MECR, MEF2D, MELTF, MERTK, MESD, MFSD12, MGLL, MICALL2, MLPH, MOB3C, MOCS1, MORF4L1, MOXD1, MPV17, MPZ, MS4A7, MSR1, MSRA, MT3, MTCH1, MTM1, MTMR11, MTUS2, MVP, MYO1E, MYO5A, MYOT, NAP1L2, NAPB, NCAM1, NCDN, NCEH1, NCKIPSD, NDEL1, NDRG1, NDRG2, NDRG4, NDST1, NDUFAF1, NDUFAF3, NEDD4L, NEFH, NEFL, NEIL2, NEU1, NFE2L1, NFS1, NGF, NGFR, NIBAN2, NME5, NPLOC4, NPTN, NQO1, NQO2, NR1H2, NR3C2, NR4A3, NRIP2, NRIP3, NRXN3, NSF, NT5E, NTN4, NUDT16, NUDT18, NUDT22, OAT, OAZ1, ODAM, OGDHL, OLFML3, OPTN, ORAI3, OSBPL1A, OSGIN2, OSTM1, OTUD1, P2RY13, P4HA2, PACSIN1, PAFAH2, PAK6, PALM2AKAP2, PALS1, PAM, PAMR1, PANX1, PAPPA, PARM1, PARN, PARP3, PARP8, PARVB, PCMT1, PCSK1, PCYOX1, PCYT1A, PCYT2, PDE1C, PDE4B, PDE4D, PDE7B, PDE8B, PDGFA, PDGFB, PDXK, PEA15, PEAK1, PEX11B, PFKFB2, PGAM1, PGPEP1, PHF1, PHLDA3, PHYHIP, PI4KB, PIGH, PIGV, PIK3CB, PINK1, PITHD1, PITPNA, PITPNM1, PITPNM2, PITPNM3, PLA2G15, PLA2G4A, PLAAT3, PLAT, PLCH1, PLCXD3, PLD4, PLEKHA3, PLEKHA4, PLEKHB1, PLEKHB2, PLP1, PLPBP, PLPP1, PLXDC2, PLXNB3, PMEPA1, PMP2, PMVK, PNPLA6, PNPO, PON2, PPM1J, PPM1M, PPP1R15A, PPP1R3D, PPP1R3F, PPP2CB, PPP2R1B, PPP2R5B, PPP4R4, PPT1, PPT2, PRDM1, PRDM16, PRDX1, PRKAG2, PRKCD, PRNP, PRR13, PRRT1, PRRT3, PRSS23, PSAP, PSEN2, PSMD1, PTGES, PTGS1, PTHLH, PTPRE, PTPRJ, PTPRM, PTPRN, PTPRU, PTPRZ1, PTRH1, PYCR2, QSOX1, RAB11FIP5, RAB20, RAB22A, RAB31, RAB4B, RAB7A, RABAC1, RALB, RASD1, RASGEF1A, RASGEF1C, RASGRF2, RASSF4, RASSF8, RBM24, RCAN1, RCAN2, RDH10, REEP5, RELN, RELT, REM1, REPS2, REXO2, RGS16, RHBDD2, RHBDF1, RHBDF2, RHOQ, RIMKLA, RIPK2, RIT2, RNASE1, RNASE6, RNASEK, RNF13, RNF144B, RNF180, RNF187, RNF41, RNH1, RNLS, RPS6KA4, RRAGC, RRM2B, RSPO2, RTBDN, RTL8C, RUBCN, RUNX2, RXRG, S100A6, S100B, SBSPON, SCG2, SCIN, SCN1B, SDC4, SDCBP, SELENOM, SELENOW, SELP, SEMA3B, SERGEF, SERINC1, SERINC3, SERPINB8, SERPINI1, SESN2, SGMS1, SH2B3, SH3BGR, SH3BP5, SH3GL2, SH3KBP1, SH3RF3, SHC4, SHFL, SHISA4, SIAE, SIL1, SIRPA, SKAP2, SLC10A3, SLC12A5, SLC15A3, SLC17A5, SLC18A3, SLC1A4, SLC22A23, SLC25A12, SLC25A28, SLC25A32, SLC25A4, SLC25A44, SLC27A4, SLC44A2, SLC45A1, SLC6A17, SLC7A14, SLCO1C1, SLK, SMIM12, SMIM29, SMIM43, SMPD1, SNAPC5, SNCA, SNCB, SNCG, SNED1, SNTA1, SNX10, SNX21, SNX25, SNX3, SOD1, SORBS1, SOX10, SOX13, SOX2, SOX8, SPAG1, SPART, SPATA20, SPHKAP, SPINK4, SPOCK2, SPR, SPRY2, SPRYD3, SPTBN1, SRA1, SRPRB, SRXN1, SSH1, SST, ST3GAL4, ST6GALNAC2, ST6GALNAC6, STAB1, STARD13, STAT3, STBD1, STIM1, STN1, STOM, STOML1, STS, STUB1, STX11, STX4, SULT4A1, SUMF1, SUSD1, SUSD6, SV2B, SWAP70, SYN1, SYN2, SYNDIG1, SYNGR1, SYNGR3, SYNM, SYNPO, SYT4, TACC1, TANGO2, TANGO6, TAPBPL, TBC1D15, TBC1D22A, TBXA2R, TBXAS1, TCEAL3, TCTA, TENT5A, TFE3, TFPI2, TFPT, TGOLN2, THBD, THEMIS2, THY1, TIMM10B, TK2, TLR5, TLR7, TM2D2, TM6SF1, TM7SF3, TMBIM1, TMCC3, TMED9, TMEM109, TMEM130, TMEM132B, TMEM140, TMEM144, TMEM17, TMEM176A, TMEM176B, TMEM219, TMEM245, TMEM255B, TMEM45B, TMEM52B, TMEM53, TMEM54, TMEM71, TMTC1, TNFRSF21, TNFSF12, TNFSF13, TOLLIP, TOM1, TOM1L2, TOMM34, TOMM40L, TPK1, TPM3, TPP1, TPPP3, TPRG1L, TPST1, TRAF1, TRAPPC3, TREM2, TRIM35, TRIM37, TRIM62, TRNP1, TRPM4, TRPV2, TSPAN15, TSPAN3, TSPYL2, TSR2, TTC1, TTC39A, TTC39B, TTYH1, TUBA4A, TUBG2, TUSC2, TWF2, UBASH3B, UBE4A, UBL3, UNC50, USP12, USP14, USP53, UTS2, UXS1, VAMP1, VDAC1, VGF, VIP, VIT, VWA5A, WARS1, WBP2, WBP4, WDR5B, WDR7, WFDC1, WFS1, WLS, WNT9A, XPOT, YPEL2, ZBTB4, ZBTB47, ZCCHC12, ZCCHC24, ZFYVE19, ZFYVE28, ZMPSTE24, ZMYND12, ZNF106, ZNF365, ZNF846

Column: 1476-4598-12-70-S2.xlsx-Versteeg_GNB-GN_up-Gene_ID
Genes (919): AASDH, AASS, ABCA1, ABCA6, ABCA8, ABCA9, ABCD3, ABCG2, ABRAXAS1, ACOT9, ACOX2, ACSS3, ADAM10, ADAM9, ADGRD1, ADGRG6, ADGRL4, ADHFE1, ADIRF, AFAP1L2, AGPS, AGTRAP, AHNAK, AHR, AJUBA, ALDH1A1, ALDH3B1, ALPK1, ANG, ANGEL1, ANGPTL7, ANK3, ANKRD10, ANKRD28, ANKRD40, ANTXR1, ANTXR2, ANXA11, ANXA3, ANXA4, AP1S2, APOBEC3C, APOL6, APPL1, AQP1, ARF6, ARFIP1, ARHGAP12, ARHGAP15, ARHGAP18, ARHGAP5, ARHGAP6, ARHGEF10, ARHGEF2, ARHGEF26, ARHGEF6, ARRDC4, ARSK, ASPA, ASPH, ATF1, ATM, BACE2, BACH1, BBS12, BCAS1, BHLHE40, BLOC1S4, BMP2K, BNIP3L, BST1, BST2, BTBD7, BTC, BTG2, BTN3A1, C14orf119, C1RL, C1orf115, C1orf198, C2CD2, C3orf38, C5, C6orf120, CAB39L, CACNA2D4, CADM2, CALD1, CALHM5, CALU, CAPN3, CAPN7, CARD10, CARD6, CARHSP1, CASP10, CASP4, CASP7, CAT, CAV2, CAVIN1, CAVIN3, CBFB, CBR1, CBR3, CCDC174, CCDC50, CCDC8, CCDC9B, CCL8, CCND2, CD109, CDC40, CDC42EP5, CDC50B, CDK9, CDKL1, CELF2, CEP20, CFH, CFI, CFLAR, CGGBP1, CHD7, CHPT1, CHURC1, CIITA, CLDN11, CLDN5, CLDND1, CLEC10A, CLEC7A, CLIC2, CLIC4, CLK4, CLMP, CLN5, CMTM5, CMYA5, CNKSR3, CNTLN, COBL, COL12A1, COL14A1, COL5A2, COL8A1, COL9A3, COLEC12, COLGALT1, COMT, CPED1, CPQ, CPSF2, CREB3L2, CRTAP, CRYBG3, CSGALNACT2, CTDSP1, CTDSP2, CTDSPL2, CTNNA1, CTNNAL1, CTSC, CTSO, CUBN, CUL4B, CXorf38, CYB5R2, CYBRD1, CYP1B1, CYP20A1, CYP2U1, CYP39A1, DAD1, DCTN5, DCUN1D1, DDB2, DDIT4L, DDR2, DDX3X, DDX60, DENND3, DENND4C, DENND6A, DEPDC7, DESI2, DHFR2, DHH, DLG1, DLX1, DMD, DNAJC21, DOCK5, DORIP1, DPY19L3, DPY19L4, DPYD, DSE, DTWD1, DUSP6, EAPP, EBF2, EEA1, EFCAB14, EFEMP2, EFS, EGLN1, EGR2, EHBP1, EHBP1L1, EHD4, EIF2S3, ELF1, ELK3, ELOVL1, EMP3, EPB41L2, EPHA3, EPS8, ERBB2, ERBB3, ERBIN, ERGIC2, ERLIN1, ETV1, EVA1C, EVC, EXD2, EXOC5, FA2H, FAM120A, FAR1, FAS, FBXL4, FBXO17, FBXO28, FER, FERMT2, FGD4, FGF2, FGF7, FGFR1OP2, FIGN, FKBP14, FKBP7, FLNB, FMO2, FN1, FNDC3B, FNTB, FOXD3, FREM2, FRMD3, FRMD4B, FRYL, FUT8, FXYD1, FYCO1, FZD1, FZD2, FZD6, GAB1, GABPA, GABRE, GALC, GALK2, GALNT10, GALNT2, GALNT4, GALNT7, GANC, GART, GAS2L3, GAS7, GASK1B, GATM, GBP1, GDI2, GEMIN8, GFRA1, GIPC2, GJB2, GLCE, GLI3, GLIPR2, GLIS3, GLT8D2, GLTP, GLUD2, GMFB, GNG12, GNG2, GNRH1, GPATCH2L, GPC3, GPD2, GPR137B, GPR155, GPX8, GRAMD2B, GRK5, GRTP1, GSAP, GSN, GULP1, GXYLT1, GXYLT2, H2AC6, H2AJ, H2BC12, HACD2, HAS2, HBP1, HEATR5A, HECTD1, HEPH, HES1, HFE, HILPDA, HIPK3, HLA-DMA, HLA-DOA, HMG20B, HMGA2, HMGN5, HNRNPH2, HOMER3, HOXB3, HOXB7, HSPB2, HSPG2, HYCC1, ICE2, ID3, IFI16, IFI35, IFIH1, IFIT2, IFIT3, IFITM1, IFITM2, IFITM3, IFNAR1, IFNAR2, IFNGR1, IFNGR2, IGFBP6, IKBKB, IL17RA, IL1R1, IL6R, IL6ST, INPP5A, INSC, IQGAP1, ITGA2, ITGA6, ITGB4, ITGB8, ITPR1, ITPR3, ITPRID2, ITPRIPL2, ITSN1, JAK2, KANK2, KAT2B, KCNE4, KCNK2, KCTD12, KCTD18, KCTD20, KCTD9, KDELR3, KDM6A, KHNYN, KIAA1755, KIF16B, KIF5B, KIRREL1, KITLG, KLF3, KLF6, KLHL5, KRCC1, KTN1, KYAT3, L1TD1, L3HYPDH, LAMA4, LAMC1, LAMP2, LAP3, LAPTM4A, LDAF1, LEPR, LGALS3, LGI4, LGR4, LGTN, LIMA1, LIMD1, LIX1L, LMO4, LOXL3, LOXL4, LPAR1, LPCAT2, LPP, LRCH3, LRMDA, LRRC58, LRRCC1, LRRK2, LRRN4CL, LSM14A, LTBP4, LTBR, LY6E, LZTS1, MAF, MAGOH, MAML2, MAN1A2, MAN2A1, MANEA, MAP3K1, MAP3K20, MAP4K5, MAPK1, MAPK14, MAPKAPK2, MARCHF7, MAX, MBD2, MBNL1, MBNL2, MBOAT1, MCL1, MCTP1, MDFIC, MED28, MEF2A, MEF2C, MEGF9, MET, MID1, MILR1, MIMS2, MIPOL1, MIS18BP1, MKLN1, MLKL, MMP28, MOB1A, MOB3C, MORC4, MOSPD1, MOSPD2, MOV10, MPST, MR1, MSRB3, MT1E, MT1F, MT1G, MT1H, MT1HL1, MT1M, MT1X, MT2A, MTAP, MTMR10, MTRR, MVB12A, MXD4, MYO15B, MYO1E, MYOF, NAALADL1, NAB1, NABP1, NACC2, NAPEPLD, NBEAL1, NBN, NCK1, NDP, NDRG2, NECTIN2, NEDD1, NEDD4, NEGR1, NEK3, NEK6, NEK7, NEK9, NFE2L2, NFIA, NFX1, NHERF1, NIBAN1, NIBAN2, NID2, NLRX1, NMI, NNMT, NOD1, NOSTRIN, NR1H3, NR3C1, NRP2, NRXN3, NSMAF, NUDT21, NUDT3, NUMB, NXPE3, NXT2, OAF, OCLN, OGN, OSBPL11, OSGIN2, OSMR, OSR2, OTUD7B, P2RX7, P2RY12, PALLD, PALM2AKAP2, PALMD, PAMR1, PAPSS2, PAQR6, PAQR8, PARD3B, PARP10, PARP14, PARP4, PATL1, PAXBP1, PCBP2, PCGF5, PCTP, PDE5A, PDE8A, PDGFC, PDGFRL, PDK4, PDZRN3, PHF11, PHLDA1, PHLDB2, PHYHD1, PI16, PIK3AP1, PIK3C2A, PIP5K1A, PIWIL4, PKD2, PKN2, PKP2, PLA2R1, PLAAT4, PLAC9, PLCE1, PLEC, PLEKHA2, PLEKHA4, PLEKHA7, PLEKHF2, PLOD2, PLS3, PLSCR1, PLSCR4, PML, POLDIP3, POLK, POLR2F, PPARA, PPFIBP1, PPIL3, PPP1R12B, PPP1R3B, PRDM16, PRKD1, PRKD3, PROS1, PRPF40A, PSEN1, PSENEN, PSMB7, PTAR1, PTBP3, PTEN, PTK2, PTPN12, PTPN13, PTPN21, PTPRJ, PTTG1IP, PXDC1, PYGL, PYROXD2, QKI, QTMAN, RAB13, RAB34, RAB38, RAB8A, RAB8B, RAB9A, RAD54B, RALB, RAP2B, RASEF, RASGEF1A, RASSF1, RASSF4, RASSF8, RB1, RBM12B, RBM17, RBM25, RBM39, RBM41, RBM5, RCAN1, RCBTB2, RDH10, RECQL, REEP3, RELL1, RFTN2, RGL1, RHBDF1, RHOBTB3, RHOC, RHOJ, RIGI, RIN2, RMDN1, RNASE4, RNF114, RNF115, RNF13, RNF135, RNF217, ROR1, RPS6KA3, RRAS, RSRP1, RSU1, RTP4, RUNX2, RXRA, RYK, S100A10, S100A11, S100A16, S100A6, S1PR3, SAMD5, SAMD9L, SAMHD1, SAV1, SBSPON, SCAF11, SCARB2, SCIN, SCN7A, SEL1L, SEMA3B, SEPSECS, SERPINF1, SERPINH1, SERTAD3, SFT2D3, SGCB, SGMS1, SH3BGRL, SH3D19, SH3PXD2A, SHISA3, SHMT1, SHROOM3, SKAP2, SKP2, SLAIN2, SLC15A3, SLC16A4, SLC22A16, SLC24A1, SLC25A21, SLC25A37, SLC25A43, SLC27A1, SLC2A4RG, SLC30A1, SLC35D2, SLC44A1, SLC4A7, SLC66A3, SLC9A9, SLCO2B1, SLF2, SLFN11, SLFN12, SLFN5, SLITRK2, SMAD5, SMC5, SMIM43, SMOX, SNAP23, SNED1, SNRNP48, SNRPD3, SNTB1, SNTB2, SNX13, SNX33, SOD2, SORBS1, SOS2, SOX2, SOX5, SOX9, SP1, SP100, SPATA13, SPATA22, SPATA6, SPECC1, SPHK1, SPMIP5, SPRED1, SPTBN1, SPTLC2, SREK1, SRGAP2, SRGAP2C, SRPX, SRPX2, SRSF5, SS18, SSPN, ST6GALNAC2, STAG1, STARD13, STAT2, STAT6, STEAP4, STK3, STON1, SUCLG2, SULT1C4, SYNE3, SYNJ2BP, SYNPO2, SYPL1, SYTL2, SZRD1, TAB2, TAB3, TACC1, TANC1, TAX1BP3, TBC1D12, TBC1D8B, TC2N, TCEA3, TCIM, TCIRG1, TEAD2, TENT2, TEP1, TERF1, TFAP2A, TFPI, TGFBI, TGFBR2, TGIF1, TGS1, THBS3, TIMP3, TLE1, TLR1, TLR3, TLR4, TM9SF3, TMBIM4, TMCO4, TMED10, TMED5, TMEM132B, TMEM139, TMEM140, TMEM165, TMEM168, TMEM187, TMEM200B, TMEM260, TMEM39A, TMEM43, TMEM47, TMEM50B, TMEM64, TMOD2, TMX1, TNFAIP6, TNFRSF10B, TNFRSF10D, TNFRSF12A, TNFRSF19, TNFRSF1A, TNFSF10, TNS3, TOR1AIP1, TPBG, TPM4, TPR, TRAK2, TRAM1, TRDMT1, TRIM14, TRIM21, TRIM22, TRIM38, TRIM5, TRIM56, TRIM6, TRIOBP, TRIP10, TRIP11, TRIP6, TRPS1, TSLIG2, TSLIG3C, TSPAN6, TSPO, TST, TTC23, TTLL3, TULP3, TWF1, TWSG1, UBA7, UBE2A, UBE2D3, UBXN2A, UBXN4, UEVLD, UFL1, UGCG, UGDH, UGT8, UNC93B1, USO1, USP1, USP10, USP16, USP25, USP40, USP53, UTRN, VAMP3, VAMP5, VANGL1, VGLL3, VIT, VMP1, VPS13B, VPS26C, WAPL, WASHC4, WBP2NL, WSB1, WWC2, WWP1, WWTR1, XAF1, YAP1, YBX3, ZBTB44, ZBTB47, ZCCHC24, ZEB2, ZFX, ZFYVE1, ZFYVE21, ZHX1, ZMAT1, ZMYM6, ZMYND11, ZNF117, ZNF160, ZNF175, ZNF219, ZNF22, ZNF24, ZNF274, ZNF345, ZNF347, ZNF383, ZNF436, ZNF440, ZNF516, ZNF559, ZNF565, ZNF567, ZNF621, ZNF641, ZNF665, ZNF800, ZNRF2, ZRANB2, ZSWIM6
